Gene lists read by software from the paper's tables and supplementary files (Rummagene). Names were converted to human gene symbols, whatever the organism studied; row order is not kept.

Genes (6): NF2, ASS1, CDKN2A, MTAP, BAP1, AXL
Column: cancers-16-01252.nxml-Table_2-TumorSuppressor

Paper: PMC11011044
